Paper: PMC9136166
Source: Rummagene, which extracts columns of genes from supplementary tables. Genes are given as human symbols even where the study used another organism, and not in the table's order.

Column: fcell-10-837428.nxml--Gene
Caption: biomarkers in HCC (HLA-DPB1, HLA-DQB1, HLA-DRA, HLA-DPA1, CD1C, NRP1, and ITGAX) are shown in **Table 2**  Correlation analysis between STAT1 and biomarkers of immune cells in HCC (GEPIA)B-cellCD79ACD8+ T-cellCD8BCD4+ T-cellM1 macrophageIRF5PTGS2M2 macrophageVSIG4MS4A4ACD68NeutrophilITGAMCCR7Dendritic cellHLA-DQB1HLA-DRAHLA-DPA1CD1CNRP1ITGAX
Genes (7): STAT1, STAT2, STAT3, STAT4, STAT5A, STAT5B, STAT6

Column: fcell-10-837428.nxml--Immune_cell
Genes (17): CCR7, CD1C, CD4, CD68, CD79A, CD8A, CD8B, HLA-DPA1, HLA-DQB1, HLA-DRA, IRF5, ITGAM, ITGAX, MS4A4A, NRP1, PTGS2, VSIG4
